Gene lists read by software from the paper's tables and supplementary files (Rummagene). Names were converted to human gene symbols, whatever the organism studied; row order is not kept.

Genes (10): RPN2, CYP2C8, CYP3A4, EPHX1, UGT2B7, UGT2B17, UGT2B4, ERO1A, FMO3, UGT1A6
Column: biomolecules-12-00185.nxml--Protein_Group
Caption: CXMS experiments. The resulting list of potential crosslinking partners of CYP2E1 is given in **Table 2**  Preliminary identification of potentially crosslinked proteins *Cytochromes P450CYP2C8CYP2C9 and CYP2C19CYP3A4CYP4A11 and CYP4A22UDP-glucuronosyltransferasesUGT1A4; UGT1A5UGT1A6UGT1A9, UGT1A8, UGT1A7, and UGT1A10UGT2B17UGT2B4UGT2B7Other proteins of microsomal membraneEPHX1ERO1LFMO3RPN2

Genes (15): ERO1A, EPHX1, CES1, RPN2, CYP4F2, CYB5A, CYP2A6, UGT1A1, CYP3A4, P4HB, ALDH3A2, CYP2C9, CYP4A11, CYP2C8, POR
Column: biomolecules-12-00185.nxml--Protein

Paper: PMC8869672
